Paper: PMC4968014
Source: Rummagene, which extracts columns of genes from supplementary tables. Genes are given as human symbols even where the study used another organism, and not in the table's order.

Column: 13023_2016_475_MOESM8_ESM.xls-blood_module_gene_ids-ENSG00000129474; 13023_2016_475_MOESM5_ESM.xls-plum1-ENSG00000129474
Genes (38): AKAP12, BLM, C3orf52, CAPNS2, CARMIL3, CAV1, CCDC78, CEL, CEP70, CHRNA2, CLBA1, CSTPP1, DEGS2, FDPS, GDPGP1, GYPE, HMGN1, HS3ST1, KCNMB4, KISS1R, MCC, MYRF, N4BP3, NQO1, PCSK4, PEX11G, PFN2, PPP2R2B, RAB6A, RTP5, SERPINE1, SETBP1, SLC35G1, STAP2, STPG1, TRIP13, URB2, ZNF480

Column: 13023_2016_475_MOESM10_ESM.xls-blood_module_gene_ids-ENSG00000029363
Genes (44): ABHD14B, ACSF3, ANKRD12, C1orf52, CD99, CLCN7, CTIF, DNPEP, EIF6, EMP3, EPN1, ETHE1, EXOC7, FARSA, FCSK, GET3, GPBAR1, GPR108, GPR35, GPS1, GSTP1, HMOX1, IFFO1, LRRC41, MON1A, MYO18A, NGLY1, PCF11, PIKFYVE, PPIP5K2, RALGPS2, RASAL3, RLF, RNF166, RPS6KA3, SLK, SLMAP, SLX1A, SLX1B, STX5, SULT1A4, TJAP1, USP5, ZNF524

Column: 13023_2016_475_MOESM7_ESM.xls-blood_module_gene_ids-Unnamed_0; 13023_2016_475_MOESM5_ESM.xls-violet-ENSG00000211689
Genes (56): ADGRG1, AGAP1, ARPC5L, B3GAT1, BFSP1, C1orf21, CACNA2D2, CD160, CD2, CD8A, CEP78, CMKLR1, DLG3, ELOVL6, EOMES, ERBB2, F2R, FASLG, FGFBP2, GFI1, GNLY, GPR68, GZMB, GZMH, HOPX, JAKMIP1, JAKMIP2, KIAA1671, KLRD1, KLRF1, KLRG1, LAG3, LGR6, MANEAL, MYBL1, NMUR1, PATL2, PDGFD, PRF1, PRR5L, PRSS23, PTGDR, PTPN4, RGS9, S1PR5, SAMD3, SLAMF7, SLC1A7, SYT11, TBX21, TGFBR3, TIGIT, TOGARAM2, TOX, USP28, ZNF683

Column: 13023_2016_475_MOESM5_ESM.xls-blue-ENSG00000115808
Genes (730): AAAS, AAMDC, ABCB8, ABCF3, ABHD17A, ACLY, ACP2, ACSS1, ACTR10, ACVR1, ADAM17, ADAMTS10, ADCK5, ADSS1, AFG3L2, AGPAT3, AHCTF1, AHCYL1, AK1, AKAP11, ALDH4A1, ALG8, ALKBH7, AMIGO3, AMMECR1L, AMT, ANAPC7, ANKRD17, ANKRD44, ANKS6, ANXA4, ANXA7, AP4B1, APBA2, APBA3, APBB1, APEH, ARF4, ARHGAP15, ARHGAP33, ARHGEF3, ARID4A, ARMC6, ARPC5, ARRDC5, ASB1, ASXL2, ATAD3B, ATG3, ATG9B, ATP13A3, ATP5F1D, AVIL, B3GAT3, B4GALT3, B4GALT7, B4GAT1, BAG4, BATF, BATF3, BCAS4, BCL9, BCL9L, BCLAF3, BDH1, BECN1, BIN1, BLTP2, BLTP3B, BPTF, BRF1, BRWD3, BTG2, C1QTNF6, C1orf159, C2CD5, CA11, CAD, CARD11, CAST, CC2D1A, CCDC136, CCDC157, CCDC186, CCDC22, CCDC71, CCNJ, CCT5, CD27, CD302, CD320, CD6, CDK10, CDK13, CDK3, CDKN1B, CELF2, CEP250, CEP63, CERS5, CERT1, CHCHD5, CHD1, CHD3, CHID1, CHMP6, CHUK, CLASP1, CLDN15, CLEC7A, CLP1, CLPP, CLPX, CMTR1, CNEP1R1, CNPY4, CNTROB, COASY, COG1, COG5, COIL, COL6A2, COMMD1, COMMD9, COPS7B, COQ10A, COX8A, CP, CPEB4, CPSF2, CPT1B, CREB1, CREB3, CRELD1, CRY2, CSNK1A1, CSRP1, CTNNBL1, CTNS, CTSC, CUEDC2, CUL4B, CUTA, CXXC1, CYB561D2, CYP20A1, DCAF8, DCLRE1B, DCLRE1C, DDA1, DENND6A, DGCR6, DGCR6L, DGCR8, DHX30, DHX37, DIP2B, DIPK2A, DMXL2, DNAJC11, DNAJC16, DNAJC17, DNAJC30, DNHD1, DOCK8, DPH1, DPP7, DTNB, DUSP22, DUSP23, EBP, EDC3, EEF2K, EEFSEC, EFTUD2, EIF2B2, EIF3K, EIF4G1, EIF4G3, ELMO3, EMC7, EMD, ENGASE, ENTR1, EPC1, EPC2, EPS8L2, ERBIN, ERI3, ETFDH, ETFRF1, ETV3, EVA1B, EVL, EXD3, EXOSC5, FAAH, FAAP20, FAM174C, FAM20B, FAM217B, FAM234A, FAM3A, FAR2, FASN, FASTK, FBXL15, FBXO24, FBXO33, FBXO38, FBXO44, FBXW5, FEM1A, FITM1, FKBP11, FLAD1, FOXK2, FOXP4, FPGS, FUT4, FYB1, GABPB1, GALNT7, GALT, GAREM2, GBE1, GCC1, GCDH, GCHFR, GDPD5, GEMIN4, GET4, GFER, GGA1, GHDC, GIMAP4, GK, GLS, GMPPB, GOLGA7, GOT2, GPX4, GRSF1, GSDMD, GSK3B, GSS, GSTK1, GTF3C5, GTPBP3, GYS1, GZMM, H2AJ, H2AZ1, HACD4, HAGHL, HCFC1R1, HDAC10, HDAC11, HDAC6, HEATR5A, HERC3, HES4, HEXD, HEXIM1, HIF1A, HIGD2A, HINT2, HIPK1, HIVEP1, HNRNPC, HNRNPF, HOOK3, HSD17B12, HSPBP1, HTT, HYAL3, HYCC2, HYI, HYPK, ICAM2, IDUA, IFNAR2-IL10RB, IFRD2, IFT27, IGFLR1, IGSF6, IGSF8, IL11RA, ILF3, ILK, INKA1, INO80D, INTS1, INTS8, IPO13, IREB2, IRF3, ITIH4, JADE2, JKAMP, JOSD2, KDM5B, KHDC4, KHK, KIAA1191, KIFC2, KLF3, KLF4, KLHDC3, KLHDC4, KLHL25, KLHL5, KMT2C, KPTN, KXD1, KYAT1, LARS2, LAS1L, LFNG, LGALS1, LILRB4, LIN7B, LMBRD1, LPP, LRRC8D, LTBP3, LUC7L2, LY75, LYRM1, MAD1L1, MAFK, MAGT1, MAML2, MAP2K5, MAP2K7, MAP3K10, MAP3K20, MAPKBP1, MAPRE2, MARCHF6, MARCHF9, MAZ, MBD2, MBD4, MCM7, MCRIP2, MCU, MDM4, MECR, MED22, MED8, METAP1, METRN, METTL22, MGMT, MIA3, MIB2, MIER1, MIF, MIGA2, MOB2, MOB3B, MORC3, MPZ, MRPL37, MRPL38, MRPL55, MRPS12, MRPS18A, MRPS2, MTFR1L, MTG1, MTMR12, MTRF1, MYG1, NAA80, NAPSA, NBN, NCAPH2, NDST2, NDUFA13, NDUFS6, NEK7, NEURL4, NFKBID, NICN1, NICOL1, NIPSNAP1, NLE1, NLK, NOSIP, NPDC1, NPRL2, NRN1L, NSUN3, NUDT14, NUDT8, NUP85, NUP93, NUTF2, OBSCN, OGDH, OGFOD1, OGFOD3, ORMDL2, OSBPL11, OSBPL1A, OSBPL7, OTUB1, P2RX4, PACS2, PAPSS1, PAQR4, PARP6, PBX4, PCBP4, PCED1A, PCNX4, PCTP, PDE4B, PDE6D, PER1, PEX14, PEX16, PFN1, PGP, PHF1, PI4K2A, PIAS3, PIGS, PIGX, PIK3R1, PIN1, PIP5K1A, PITPNM1, PKD1, PLA2G15, PLAGL1, PLEKHJ1, PLSCR3, PM20D2, PMPCA, POLD1, POLR2I, POLR2L, POLR3GL, POMT2, PPAN, PPAN-P2RY11, PPHLN1, PPID, PPIG, PPIL2, PPME1, PPP1R12A, PPP1R35, PPP1R3E, PPP2CA, PPP2R2A, PPP5C, PPP6R2, PREB, PRELID3B, PRIMPOL, PRKAA1, PRMT7, PROCA1, PRPF6, PRR5, PSMC3, PSMD12, PSMD2, PSMG3, PSPN, PTPRC, PTPRCAP, PURB, PUS10, PXYLP1, PYCR3, QDPR, QKI, QTMAN, QTRT1, QTRT2, R3HCC1, RAB11FIP3, RAB22A, RAB3GAP2, RABGAP1L, RAD9A, RANGAP1, RANGRF, RAP1A, RASGRP2, RASSF3, RASSF7, RBBP6, RBM18, RBM22, RBM25, RBM27, RBM39, RBPJ, RBSN, RC3H1, REEP4, REX1BD, RFFL, RFK, RFNG, RHBDD1, RHOQ, RHPN1, RIOX1, RIPK1, RNF114, ROGDI, RP2, RPGR, RPL36, RPLP2, RPP25L, RPRD1B, RPS19, RPS6KA4, RPS6KB2, RPUSD2, RRP36, RSF1, SAMSN1, SCAND1, SCLT1, SDHAF2, SEC24D, SEC31B, SECISBP2L, SEPTIN7, SERINC1, SF3B5, SFT2D1, SGSM2, SGTB, SH2B3, SH3GLB1, SHISAL2A, SHOC2, SHPK, SLAIN2, SLC16A1, SLC1A5, SLC22A15, SLC25A6, SLC26A6, SLC35B2, SLC38A6, SLC3A2, SLC43A3, SLC46A3, SLC5A2, SLC5A6, SLC61A1, SLC8A1, SLC8B1, SLTM, SMARCA5, SMARCD1, SMARCE1, SMG6, SMIM29, SMPD1, SMPD2, SMYD3, SMYD5, SNF8, SNRPB, SNTB2, SNX17, SOS1, SPAG9, SPATA13, SPCS2, SPHK2, SPNS3, SPPL2A, SPTLC1, SPTSSA, SPTY2D1, SRBD1, SRPK2, SSNA1, SSRP1, ST3GAL3, STARD3, STIM2, STK11, STK32C, STK38, STOML1, STX11, STX1A, STYXL1, SUCO, SUMF2, SUN1, SUV39H1, SWT1, SYAP1, SYNJ1, SYTL1, TAB2, TACC1, TAF1, TAGAP, TARBP2, TASOR2, TBC1D10B, TBC1D10C, TBC1D20, TBL1XR1, TBL3, TEDC1, TEN1, TEX264, TGFBR2, THAP3, THAP8, THEM6, TIFAB, TIGD7, TIMM13, TLE2, TM7SF2, TMC8, TMED7, TMEM134, TMEM160, TMEM219, TMEM25, TMEM33, TMEM35B, TMEM44, TMEM53, TMEM63A, TMEM87A, TNFAIP1, TNFRSF18, TNFRSF4, TP53I13, TRAP1, TREX1, TRMT61A, TRPC4AP, TTC14, TTC31, TTLL12, TUBG1, TVP23B, TWF2, U2AF1L4, UBAP1L, UBE2G2, UBE2I, UBIAD1, UBL3, UBL7, UBOX5, UBR7, UBTF, UBXN1, UBXN4, UNC50, UROS, USP21, USP34, USP6NL, USP8, UTP23, VILL, VKORC1, VMA21, VPS26C, VPS51, WAC, WDR13, WDR25, WDR33, WDR47, WDR54, WDR81, WDR83, WNT10B, WSB1, WTAP, XAB2, XPO7, XRN2, XYLT2, YIF1A, YME1L1, YPEL2, ZBTB42, ZC3H6, ZC3H7A, ZC3HAV1, ZCCHC8, ZDHHC8, ZFTA, ZFYVE19, ZFYVE21, ZHX2, ZKSCAN1, ZMIZ2, ZMYM5, ZNF133, ZNF200, ZNF217, ZNF408, ZNF428, ZNF444, ZNF48, ZNF526, ZNF581, ZNF584, ZNF593, ZNF783, ZNF805, ZSCAN2, ZSWIM6, ZUP1

Column: 13023_2016_475_MOESM5_ESM.xls-green-ENSG00000175073
Genes (439): ABHD12, ABHD14A, ABI1, ABI3, ABITRAM, ACACB, ACSL3, ACSL4, ACTR2, ADAM10, ADAM9, AFF1, AGTPBP1, AKAP10, ALDH16A1, AMN1, ANGPT1, ANKMY1, ANKS3, ANO9, ANXA6, APOBEC3D, APPL2, ARFIP1, ARIH1, ARK2N, ARMC5, ARRDC3, ASAH1, ASB7, ASPH, ASXL1, ATP11B, ATP2B1, ATP6V1C1, ATP7A, ATXN7, AVL9, AZIN1, B3GALNT1, B3GNT2, B3GNT5, BACH1, BAZ1A, BLTP1, BMP2K, BNIP2, BRAF, BTG1, BTN2A1, C1GALT1, C1orf35, C9orf72, CAB39, CAPZA1, CARD8, CASP1, CASP4, CASP8, CCDC107, CCDC126, CCNDBP1, CCP110, CD164, CD247, CD46, CD7, CDC25B, CDC50A, CDC73, CDK14, CEP350, CERCAM, CHCHD6, CHLSN, CHMP1B, CIRSR, COPB1, CPD, CPEB2, CPEB3, CPSF1, CREBRF, CRK, CRLF3, CROCC, CSGALNACT2, CUL3, CXCL6, CXCL8, CXCR3, CYB561A3, CYB5R4, CYLD, DCP2, DCPH1, DCTN4, DCUN1D1, DDB2, DDIAS, DDX3X, DDX49, DMAP1, DMRTC2, DNAAF4, DOHH, DOT1L, DPY19L3, DR1, DYNC1LI1, E2F3, EDEM3, EGLN1, ELL2, ELOVL5, EMSY, ENDOG, EPS15, ERO1A, ETFBKMT, EXOC8, F2RL1, FAM120A, FAM177A1, FAM199X, FAM8A1, FAM91A1, FAR1, FAS, FBXL13, FBXL3, FBXL4, FBXL5, FBXO11, FBXO30, FBXO41, FCHO2, FEM1C, FGL2, FHIP2A, FHIP2B, FMNL3, FOXN2, G6PC3, GAB1, GALC, GALNT3, GALNT4, GANAB, GDAP2, GIPC1, GLG1, GMCL1, GNB4, GNGT2, GOLGA7B, GOLM2, GPR160, GPS2, GRWD1, HAUS5, HECA, HECW2, HERC4, HERPUD1, HHEX, HIPK3, HS2ST1, HSD17B11, HSP90AB1, IFNGR1, IFRD1, IFT56, IKBIP, IL21R, ING1, INSIG2, INTS6, IPMK, IRAG2, IRAK3, ITSN2, IVNS1ABP, JAK2, JMJD1C, KANSL1L, KAT2B, KATNBL1, KBTBD7, KDM3A, KIAA0825, KLHL12, KLHL2, KLHL8, KMT5B, KRAS, LAT, LATS2, LBR, LEMD3, LIN54, LIN7A, LPCAT2, LPGAT1, LRIF1, LRRK2, LRRN1, LYST, MAN1A1, MAP3K2, MARCHF5, MARCHF7, MATK, MCM5, MCTP1, MDM2, MED13, MEGF9, METTL16, MFAP3, MIB1, MKLN1, MMADHC, MMP23B, MOB1A, MOSPD2, MRPL2, MTM1, MTMR10, MTMR6, MTPN, MUTYH, NAB1, NABP1, NAMPT, NBR1, NCOA2, NDUFS8, NFE2L2, NIN, NIPBL, NMI, NMT1, NPTN, NR3C1, NSMAF, NT5C3A, NUFIP2, NUP50, NUP58, OAT, OGA, OSBPL8, OSBPL9, OSGIN2, OSTM1, OXR1, PAN3, PAPOLG, PARN, PARP8, PCMTD1, PDK2, PDS5B, PDZD4, PDZD8, PELI1, PFKL, PGAP3, PGM2, PHF20L1, PHF3, PHTF1, PIDD1, PIEZO1, PIGB, PIK3AP1, PIK3CA, PIP5K1B, PJA2, PKN1, PKN2, PLXNA3, POC1B, PPM1B, PPP1CB, PPP1R3D, PPP3CA, PPTC7, PRDM10, PRMT1, PSMB2, PTBP3, PTEN, PTGS2, PUM2, RAB14, RAB18, RAB1A, RAB21, RAB2A, RAB33B, RABEP2, RAD21, RAP2C, RASA1, RASA2, RB1, RB1CC1, RBBP5, RBMS1, RCBTB2, RCOR3, RECQL5, RESF1, REV1, REV3L, RGS2, RHOT1, RICTOR, RIT1, RNF111, RNF126, RNF141, ROCK1, RPS6KA5, RPTOR, RRM2B, RRP1, RRP7A, RSBN1L, RSRC2, RSRP1, RUVBL2, SAE1, SAMTOR, SAP30L, SAT1, SCYL2, SDCBP, SDE2, SEC23A, SEL1L, SENP6, SENP7, SEPTIN1, SEPTIN9, SETX, SF3B1, SGMS1, SIAH1, SKIL, SLBP, SLC16A6, SLC35A5, SLC35F5, SLC37A3, SLC71A2, SLCO4C1, SMCHD1, SMNDC1, SNAP23, SNRK, SNX13, SNX14, SP3, SPART, SPAST, SPN, SPOPL, ST8SIA4, STAG2, STAM2, STK17B, STK3, STK38L, STX7, STXBP3, SULT1B1, SUN2, TAB3, TBCD, TDP2, TGFBR1, TLE5, TM6SF1, TMEM102, TMEM120B, TMEM167B, TMEM170B, TMEM214, TMEM65, TMEM71, TNPO1, TP53INP1, TPGS1, TRAPPC8, TRIM33, TRIQK, TRMT1L, TSEN54, TSPAN2, TUT1, TUT7, UBE2D3, UBE2G1, UBE2W, UBR5, UBXN2B, USP15, USP32, USP38, VAV3, VCPKMT, VPS35L, VPS4B, WDFY1, WDR74, XRN1, YIPF4, YOD1, YTHDF3, ZAP70, ZBTB3, ZDHHC17, ZFP36L2, ZFYVE16, ZMPSTE24, ZMYM2, ZNF148, ZNF281, ZNF33A, ZNF34, ZNF354A, ZNF414, ZNF432, ZNF776, ZNRF2, ZYG11B

Column: 13023_2016_475_MOESM5_ESM.xls-plum2-ENSG00000100314
Genes (13): ANKRD54, APCDD1, CCN6, EBLN2, EVI2B, LDLRAD3, NOXRED1, RSPH10B2, SEPTIN10, SIGLEC10, TLK2, TSPEAR, UBE2E3

Column: 13023_2016_475_MOESM5_ESM.xls-salmon4-ENSG00000005471
Genes (9): DDX23, DOCK1, HSF4, SIGLEC15, WDR86, ZDHHC20, ZNF160, ZNF547, ZNF611

Column: 13023_2016_475_MOESM5_ESM.xls-thistle2-ENSG00000249124
Genes (11): CCDC134, ENO3, IGSF22, METTL26, PTPRK, SPTLC2, TAOK1, TMOD4, TRMT1, ZNF461, ZNF530
